Paper: PMC11462241 (part 3 of 3)
Source: Rummagene, which extracts columns of genes from supplementary tables. Genes are given as human symbols even where the study used another organism, and not in the table's order.

Column: mmc5.xlsx-deg_TFs-ensembol
Genes (144): RELL2 ARHGAP28 ZNF233 ZBTB32 ZNF821 MYBL1 ZNF473 BNC1 ARHGAP9 ZNF565 ZNF574 MXD1 ARMC12 ZFP36 CPEB1 ARHGEF39 PHF1 ARID5B CFAP210 ZNF879 RFX5 HSF5 ETV2 ZNF124 EGR1 JUNB ZNF689 DACH1 YBX2 CXXC5 TBX1 ZNF487 ZNF529 NCOA2 SOX5 CREM DMRTC2 ZNF610 ZNF318 FEZF1 ZBTB3 AHRR HMGA1 RFX8 NR4A1 ATF7IP2 ZNF213 ZIC5 SP140 SOHLH1 ZNF433 ZNF217 FOXM1 ZNF184 ARGLU1 AR CCDC178 KLF8 PKNOX1 E2F1 RFX4 BNC2 ARPC5L ZNF569 MYRFL TCF15 ZMAT1 HNF1B LCORL SOX30 FOS IRX2 ZNF398 JUN OVOL1 ARID3A HOXB3 ART3 STAT4 MYCBPAP LIN28A HSF2 MLXIPL ARHGAP18 ZNF687 ARL4A CCDC172 KCMF1 ARMH1 RUNX1T1 MGAT4D FOSB HES2 FOXN4 NFIX DZIP1 PRRX2 FOXO3 ARHGEF33 ARHGEF10 ZNF683 ZNF536 ZNF708 ZNF165 ONECUT1 ZNF555 ARHGEF40 SPZ1 DNTTIP1 ZNF546 ODAD2 ARHGAP22 CXXC1 MYCBP SCAND3 CENPS CCDC179 RORA ARRDC1 TP53TG5 SOHLH2 KLF11 LYL1 CHCHD3 LHX6 ANHX THAP9 SOX2 HES6 MBD3L1 ZNF541 EVX2 DMRTB1 CEBPG TERB1 ZNF711 ARF1 ART5 YBX3 CREB3 ZNF225 ARMC3 FOXG1 TBPL1

Column: mmc5.xlsx-deg_TFs-gene_name
Genes (144): BNC1 ZNF879 FOS ZNF217 ARID3A ART5 ZNF683 DZIP1 AR RFX5 RUNX1T1 PRRX2 ZNF433 ONECUT1 FOXO3 MYCBP LYL1 MGAT4D ETV2 FOSB LHX6 CHCHD3 HSF5 MYRFL TERB1 ZNF318 MYBL1 CCDC172 ZNF610 HNF1B ARHGAP18 ZBTB3 TCF15 SOHLH1 ZNF398 HSF2 NCOA2 CREM ARHGEF33 PHF1 ANHX SOX5 JUN SP140 ZNF536 ARL4A ZNF184 NFIX ATF7IP2 ZNF487 ARMC12 RELL2 LCORL TBPL1 ARHGAP22 DMRTB1 ZNF687 ARHGEF39 KCMF1 LIN28A THAP9 CPEB1 ARMC3 ZNF124 ARHGEF40 ARF1 ZNF546 RFX4 ZNF565 IRX2 HOXB3 CEBPG ARHGAP28 ZNF541 ZNF213 ZNF708 SPZ1 ZNF574 ARPC5L ZNF473 FOXN4 ODAD2 BNC2 EGR1 TP53TG5 ZNF821 PKNOX1 HES2 ARMH1 ZNF569 HMGA1 YBX2 CXXC5 CCDC179 ARHGEF10 ZMAT1 ARHGAP9 TBX1 MYCBPAP EVX2 ZNF529 ZNF233 SOX2 SOX30 DACH1 CREB3 MBD3L1 RFX8 SCAND3 CENPS E2F1 KLF8 MLXIPL RORA ZFP36 ARID5B ZNF689 ZNF555 CFAP210 STAT4 FEZF1 DMRTC2 ZNF165 CCDC178 ZBTB32 MXD1 FOXG1 YBX3 DNTTIP1 NR4A1 KLF11 ZIC5 ZNF117 CXXC1 AHRR SOHLH2 OVOL1 FOXM1 HES6 ARRDC1 ARGLU1 JUNB ZNF711 ART3
